Paper: PMC10024547
Gene lists read by software from the paper's tables and supplementary files (Rummagene). Names were converted to human gene symbols, whatever the organism studied; row order is not kept.

Column: jjac127_suppl_supplementary_table_s1-s19.xlsx-Suppl1-IBDvCont-Gene
Caption: cohort, 137 probes exhibited Holm significant IBD-associated methylation differences in comparing IBD with controls [**Supplementary Table 1**]  Click here for additional data file
Genes (105): KBTBD11, SLC11A1, TRAF1, MYC, BTLA, HIF1AN, DHCR24, NACC2, C8A, TOP1MT, EHD1, CARS2, TMEM176B, MGAT5, PHOSPHO1, ARSG, AIM2, NNMT, MPEG1, ZNRF1, IRS2, CPVL, HOOK2, SLC7A5, CRELD2, FAM107B, WRAP73, GABBR1, CHI3L2, SCARB1, PLBD1, SLC10A6, PWWP2B, STAT4, FYCO1, ICA1, RPS6KA2, STON1-GTF2A1L, TRRAP, LOXL1, MUC4, HDC, SLC29A3, CAMP, ALDH1A3, LIPC, FRMD4A, SEMA6B, ZBTB16, LAMA3, ZEB2, NDUFAF6, BAHCC1, ZNF703, NHLH2, CDHR2, TOM1L2, CPNE2, ADM5, DUSP3, MAD1L1, HLA-DMB, VMP1, MSI2, LEPROTL1, XCR1, CD247, BANP, RPS9, MOB3A, SBNO2, CHD3, ARHGEF3, INPP5A, WDR64, ABCA3, LPCAT1, NHEJ1, SELPLG, MGRN1, LTB, SLC45A4, RBMS3, APOBR, PFKFB3, MAP1LC3B2, SYNJ2, CEP350, COQ8A, BCL6, SYNE2, SLC24A4, GLRX2, PRKAR1B, CHSY1, ZNF687, KIAA0513, OSM, ZPLD1, SEPTIN7, RFTN1, S100A10, ITGB2, ANAPC1, CLU

Column: jjac127_suppl_supplementary_table_s1-s19.xlsx-Suppl_2_CDvCont-Gene
Caption: cohort, 137 probes exhibited Holm significant IBD-associated methylation differences in comparing IBD with controls [**Supplementary Table 1**]  Click here for additional data file
Genes (51): FAM107B, CAMP, SELPLG, LYPD8, CLU, PWWP2B, ZPLD1, APOBR, SYNJ2, PLEK2, FYCO1, MPEG1, SLC10A6, ARHGEF3, DENND4B, SEPTIN7, TOM1L2, MUC4, MGRN1, CRELD2, SLC11A1, BTLA, PLBD1, INPP5A, CEP350, LAPTM4A, HOOK2, WRAP73, SLC45A4, VMP1, EHD1, ITGB2, CHD3, ZEB2, PHOSPHO1, CPNE2, SBNO2, RPS6KA2, PHACTR1, CFL2, HLA-DMB, UCK2, ICA1, NCBP3, TOP1MT, TNRC18, SF3B2, MGAT5, TRAF1, ZNF687, STON1-GTF2A1L

Column: jjac127_suppl_supplementary_table_s1-s19.xlsx-Suppl_3_UCvCont-Gene
Caption: cohort, 137 probes exhibited Holm significant IBD-associated methylation differences in comparing IBD with controls [**Supplementary Table 1**]  Click here for additional data file
Genes (47): INPP5A, NHLH2, VMP1, XCR1, AIM2, HOOK2, LEPROT, TRAF1, LOXL1, TMEM154, ZEB2, ZPLD1, PLBD1, IDH2, LEPROTL1, NOP58, LIPC, STAT4, ICA1, COQ8A, STON1-GTF2A1L, HIF1AN, CRELD2, MAD1L1, DUSP3, CLU, ALDH1A3, SLC10A6, GABBR1, PFKP, RFTN1, RPS6KA2, NACC2, IRF2BPL, KIAA0513, PHOSPHO1, C8A, ITGB2, CDHR2, PPP1R3B, SBNO2, SELPLG, PFKFB3, ANAPC1, BCL6, AIG1, SLC29A3

Column: jjac127_suppl_supplementary_table_s1-s19.xlsx-Suppl4_IBDvCont_Genotype-Gene
Caption: cohort, 137 probes exhibited Holm significant IBD-associated methylation differences in comparing IBD with controls [**Supplementary Table 1**]  Click here for additional data file
Genes (120): CHI3L2, RAB11FIP1, NFATC2IP, ALDH1A3, SLC7A5, TRRAP, DUSP3, RFTN1, MAP3K20, HDC, LIPC, CEP350, CARS2, SLC10A6, SYNE2, BCL3, TRIM15, C8A, SCARB1, LAMA3, NDUFAF6, NOP58, CHSY1, CDHR2, PLBD1, HTT, PPM1N, KBTBD11, OSM, SLC45A4, ADM5, FRMD4A, BCL6, FYCO1, STAT4, ZNF687, ZBTB16, FOXK2, DHCR24, SLC29A3, SLC38A10, ZNRF1, ZPLD1, XCR1, ARSG, RPS6KA2, CPNE2, BTLA, MUC4, NNMT, SELPLG, SGPP1, HLA-DMB, TMEM176B, BLCAP, LTB, S100A10, MOB3A, NHLH2, CLU, NEDD9, SBNO2, PRRC2A, SLC11A1, ARHGEF3, SEMA6B, INPP5A, ZNF703, BRD1, LPCAT1, KCNAB2, AIM2, ANKFY1, SEPTIN7, PFKFB3, HEMK1, TRAF1, APOBR, DENND4B, FAM107B, NACC2, LYPD8, CHD3, KIF21B, RPS9, LOXL1, INHBC, KIAA0513, ITGB2, WRAP73, COQ8A, GLRX2, STON1-GTF2A1L, PWWP2B, VMP1, MAP1LC3B2, IDH2, ABCA3, CRELD2, PHOSPHO1, NHEJ1, SLC24A4, TOP1MT, EHD1, SYNJ2, RBMS3, LDB1, DNAH5, CAMP, ANAPC1, PRKAR1B, MGRN1, MGAT5, HOOK2, TOM1L2, ICA1, WDR64, ZEB2, MPEG1, PLEK2

Column: jjac127_suppl_supplementary_table_s1-s19.xlsx-Suppl5_power-calc-Gene
Caption: cohort, 137 probes exhibited Holm significant IBD-associated methylation differences in comparing IBD with controls [**Supplementary Table 1**]  Click here for additional data file
Genes (24): SYNE2, TRAF1, ZEB2, ARHGEF3, STON1-GTF2A1L, PHOSPHO1, SBNO2, VMP1, BCL6, CDHR2, CPNE2, CLU, CRELD2, IRS2, RPS6KA2, PLBD1, HOOK2, ZNRF1, ADM5, SLC10A6, ANAPC1, ZPLD1, ICA1, LIPC

Column: jjac127_suppl_supplementary_table_s1-s19.xlsx-Suppl_6_IEC_overlap-Unnamed_2
Caption: cohort, 137 probes exhibited Holm significant IBD-associated methylation differences in comparing IBD with controls [**Supplementary Table 1**]  Click here for additional data file
Genes (27): BCL6, SBNO2, NHLH2, PPP1R3B, ANAPC1, TMEM154, SLC10A6, PFKP, LIPC, MAD1L1, ZEB2, NOP58, CLU, TRAF1, HOOK2, LEPROT, INPP5A, ICA1, SELPLG, AIM2, XCR1, VMP1, RPS6KA2, NACC2, ZPLD1, CRELD2, RFTN1

Column: jjac127_suppl_supplementary_table_s1-s19.xlsx-Suppl_7-noCorrhsCRP-Gene
Caption: cohort, 137 probes exhibited Holm significant IBD-associated methylation differences in comparing IBD with controls [**Supplementary Table 1**]  Click here for additional data file
Genes (33): CARS2, MPEG1, TOP1MT, ABCA3, SEMA6B, MGRN1, INPP5A, WDR64, FRMD4A, CEP350, NDUFAF6, ALDH1A3, BANP, ZNF687, VMP1, SCARB1, NHEJ1, CPNE2, BAHCC1, SLC7A5, SLC24A4, ZNF703, EHD1, LPCAT1, HLA-DMB, ARSG, MSI2, SEPTIN7, CHD3, MGAT5, HDC, PWWP2B, SLC45A4

Column: jjac127_suppl_supplementary_table_s1-s19.xlsx-Suppl_8-CRPadj-Gene
Caption: cohort, 137 probes exhibited Holm significant IBD-associated methylation differences in comparing IBD with controls [**Supplementary Table 1**]  Click here for additional data file
Genes (46): NDUFAF6, CPNE2, ICA1, ALDH1A3, VMP1, CLU, FYCO1, PWWP2B, BCL6, TOM1L2, ZNF687, ARHGEF3, STON1-GTF2A1L, IRS2, PHOSPHO1, ZNRF1, RBMS3, INPP5A, SBNO2, ANAPC1, RPS6KA2, SYNE2, SLC10A6, ZEB2, LIPC, HLA-DMB, SCARB1, PLBD1, NHLH2, AIM2, TRAF1, SEPTIN7, TMEM176B, CHD3, ADM5, CRELD2, ITGB2, TOP1MT, BTLA, TRRAP, ZPLD1, MUC4, HOOK2, DHCR24, NNMT, SELPLG

Column: jjac127_suppl_supplementary_table_s1-s19.xlsx-Suppl_9_Lighthart-Gene
Caption: cohort, 137 probes exhibited Holm significant IBD-associated methylation differences in comparing IBD with controls [**Supplementary Table 1**]  Click here for additional data file
Genes (77): FYCO1, XCR1, WDR64, DHCR24, MOB3A, MGRN1, SBNO2, BTLA, IRS2, PLBD1, DUSP3, AIM2, GLRX2, ARHGEF3, CRELD2, C8A, SEPTIN7, RFTN1, MYC, EHD1, LTB, PFKFB3, TMEM176B, NHEJ1, KIAA0513, NHLH2, VMP1, BAHCC1, MGAT5, TRRAP, CHI3L2, FRMD4A, ARSG, CHD3, CD247, BANP, LOXL1, SLC11A1, COQ8A, NDUFAF6, BCL6, MAP1LC3B2, PRKAR1B, SYNJ2, TOP1MT, RBMS3, MAD1L1, SEMA6B, S100A10, LPCAT1, ALDH1A3, CEP350, NNMT, ADM5, ZNRF1, SLC24A4, FAM107B, OSM, HIF1AN, MSI2, PWWP2B, TOM1L2, CPVL, CLU, HLA-DMB, STAT4, LAMA3, MPEG1, HDC, KBTBD11, STON1-GTF2A1L, ZBTB16, INPP5A, ANAPC1, SLC7A5, RPS9, GABBR1

Column: jjac127_suppl_supplementary_table_s1-s19.xlsx-Suppl_10-Gene
Caption: cohort, 137 probes exhibited Holm significant IBD-associated methylation differences in comparing IBD with controls [**Supplementary Table 1**]  Click here for additional data file
Genes (26): HLA-DMB, MGAT5, MSI2, MPEG1, ALDH1A3, INPP5A, MGRN1, TOP1MT, VMP1, SEMA6B, SEPTIN7, SLC7A5, CEP350, CHD3, BANP, NHEJ1, EHD1, WDR64, FRMD4A, SLC24A4, LPCAT1, ARSG, BAHCC1, NDUFAF6, HDC, PWWP2B

Column: jjac127_suppl_supplementary_table_s1-s19.xlsx-Suppl_11_SmokeCD-Gene
Caption: cohort, 137 probes exhibited Holm significant IBD-associated methylation differences in comparing IBD with controls [**Supplementary Table 1**]  Click here for additional data file
Genes (79): LYN, SBNO2, ZEB2, TRAF1, CRELD2, PHACTR1, FNDC3B, CFI, CHD3, STON1-GTF2A1L, ARSG, OR10P1, ITGB2, MGRN1, FAM107B, ZNF687, HOOK2, PLEK2, SEPTIN7, GPR31, PTK2B, RORC, PPM1N, INPP5A, CPNE2, FIS1, MPEG1, VMP1, RBMS3, ANAPC1, DNAAF5, PWWP2B, LAPTM4A, EPCIP, SLC10A6, CFL2, TACC1, MARCKS, PRPF39, TLE3, EHD1, CLCN1, NCBP3, AQP3, PLBD1, ARHGEF3, RTN4, ART4, DENND4B, EMC1, TNFSF10, ZPLD1, SLC45A4, SELPLG, ICA1, PDXDC1, WRAP73, DPEP2, ARHGAP9, UCK2, NFATC2IP, TOM1L2, FRMD4A, RPS6KA2, TOP1MT, SLC11A1, ABCC2, MGAT5, APOBR, FYB1, FOXK2, BAHCC1, HLA-DMB, BTLA, CLU, LIPC, PIKFYVE, MNDA, ATP2B1

Column: jjac127_suppl_supplementary_table_s1-s19.xlsx-Suppl_12_SmokeUC-Gene
Caption: cohort, 137 probes exhibited Holm significant IBD-associated methylation differences in comparing IBD with controls [**Supplementary Table 1**]  Click here for additional data file
Genes (43): LEPROT, ALDH1A3, STON1-GTF2A1L, SLC29A3, AIM2, XXYLT1, AIG1, ZEB2, TRIO, RPS6KA2, CDHR2, CRELD2, MAD1L1, TRAF1, SBNO2, PLBD1, PHOSPHO1, SLC10A6, PFKFB3, ICA1, DUSP3, NHLH2, ITGB2, TMEM154, LOXL1, XCR1, VMP1, LIPC, ANAPC1, CLU, KIAA0513, LEPROTL1, HOOK2, PPP1R3B, IDH2, RFTN1, STAT4, C8A, BCL6, SELPLG, NACC2, ZPLD1, IRF2BPL

Column: jjac127_suppl_supplementary_table_s1-s19.xlsx-Suppl_13_meQTL-Gene
Caption: cohort, 137 probes exhibited Holm significant IBD-associated methylation differences in comparing IBD with controls [**Supplementary Table 1**]  Click here for additional data file
Genes (18): RPS9, PRKAR1B, VMP1, AIM2, ALDH1A3, SLC10A6, SBNO2, TMEM176B, S100A10, ZPLD1, KBTBD11, XCR1, MAD1L1, ITGB2, GABBR1, BCL6, STON1-GTF2A1L, SCARB1

Column: jjac127_suppl_supplementary_table_s1-s19.xlsx-Suppl14-MR-Gene
Caption: cohort, 137 probes exhibited Holm significant IBD-associated methylation differences in comparing IBD with controls [**Supplementary Table 1**]  Click here for additional data file
Genes (14): STON1-GTF2A1L, XCR1, TMEM176B, PRKAR1B, SCARB1, ITGB2, S100A10, RPS9, KBTBD11, BCL6, VMP1, AIM2, MAD1L1, ALDH1A3

Column: jjac127_suppl_supplementary_table_s1-s19.xlsx-Suppl_15_450K-RNA-Gene; jjac127_suppl_supplementary_table_s1-s19.xlsx-Suppl_15_450K-RNA-Gene_1; jjac127_suppl_supplementary_table_s1-s19.xlsx-Suppl16_450K-RNA_IBD-Gene
Caption: cohort, 137 probes exhibited Holm significant IBD-associated methylation differences in comparing IBD with controls [**Supplementary Table 1**]  Click here for additional data file
Genes (66): SLC7A5, HDC, ZNRF1, APOBR, MPEG1, WRAP73, CARS2, PFKFB3, TRRAP, SLC11A1, ABCA3, MGAT5, EHD1, FRMD4A, CD247, DHCR24, CHI3L2, MAD1L1, LRRK1, AIM2, RFTN1, CPVL, CHD3, SEMA6B, CPNE2, ZEB2, CAMP, BTLA, COQ8A, SYNJ2, BCL6, SBNO2, SYNE2, HLA-DMB, RPS6KA2, VMP1, KIAA0513, SCARB1, RPS9, CXCR6, SPATA12, LTB, SLC29A3, NACC2, MAP1LC3B2, DUSP3, ARHGEF3, PLBD1, SLC24A4, NHEJ1, BAHCC1, MOB3A, STAT4, MGRN1, ZBTB16, PHOSPHO1, ICA1, TOM1L2, SELPLG, ITGB2, OSM, LEPROTL1, LIPC, LPCAT1, INPP5A, ZNF687

Column: jjac127_suppl_supplementary_table_s1-s19.xlsx-Suppl_17_450K-RNAcov-Gene; jjac127_suppl_supplementary_table_s1-s19.xlsx-Suppl_18_RNAIBDcov-Gene
Caption: cohort, 137 probes exhibited Holm significant IBD-associated methylation differences in comparing IBD with controls [**Supplementary Table 1**]  Click here for additional data file
Genes (12): SLC11A1, MAP1LC3B2, OSM, ITGB2, AIM2, LTB, FYCO1, MGRN1, DHCR24, BTLA, SYNE2, BCL6

Column: jjac127.nxml--Gene_ID
Caption: identifying 34 probes that differentiated IBD from controls with a Holm p < 0.05 [**Table 3**]  Top ten differentially methylated positions [DMPs] in patients with inflammatory bowel diseases vs controls that were tested in the Scandinavian cohort [NE Holm represents Holm-corrected p value] and replicated across UK [UK Holm represents p value] and Spain [SE Holm]. The highlighted probe remains significant across all cohortsRPS6KA2ZLPD1SYNE2VMP1LINC01132CRELD2SBNO2
Genes (6): VMP1, HOOK2, SBNO2, CRELD2, CLU, RPS6KA2

Column: jjac127.nxml--Gene
Genes (5): CRELD2, VMP1, RPS6KA2, SYNE2, SBNO2
